Paper: PMC9745484 (part 24 of 24)
Source: Rummagene, which extracts columns of genes from supplementary tables. Genes are given as human symbols even where the study used another organism, and not in the table's order.

Column: JCSM-13-3106-s001.xlsx-Sheet1-name_17
Caption: and DLK1 and inhibitors of cell cycle (CDKN1C) implicating a satellite‐like cell population (Table **S2**)  Table S2. Enrichment of snSeq clusters  Click here for additional data file
Genes (1046): ABAT, ABCA10, ABCA3, ABCA6, ABCA8, ABCA9, ABLIM3, ACAP3, ACMSD, ACOT11, ACTN2, ACTN4, ACVR2A, ACVR2B, ADAM12, ADAM33, ADAMTS12, ADAMTS16, ADAMTS2, ADAMTS20, ADAMTS6, ADAMTS9, ADAMTSL3, ADARB2, ADCY1, ADD3, ADGRB3, ADGRV1, AFAP1L2, AFF2, AFF3, AGL, AGPAT5, AIG1, AJAP1, AK5, AKAP6, AKAP9, ALCAM, ALPK1, ALPK2, AMD1, ANK2, ANKRD36C, ANKS1A, ANKS1B, ANO1, ANO5, AP1B1, APBA1, APBA2, APBB1, APC, ARHGAP10, ARHGAP24, ARHGAP31, ARHGEF10L, ARHGEF28, ARHGEF4, ARHGEF40, ARL4C, ARPP21, ASPHD1, ASPN, ASXL3, ATL1, ATP13A2, ATP1A2, ATP1B3, ATP2A1, ATP2C1, ATP6V0A1, ATP8A1, ATP9A, AZIN1, B3GNT5, B4GALNT4, B4GALT1, BARD1, BASP1, BCAR3, BCL11A, BCL11B, BEAN1, BICC1, BMP1, BMP5, BMP6, BMPER, BNC2, BOC, BRINP3, BRIP1, BRSK2, BTF3, BTG1, C1orf54, CACNA1A, CACNA1B, CACNA1C, CACNA1D, CACNA2D3, CACNB3, CACNB4, CADM2, CADPS, CADPS2, CALCRL, CALD1, CALM2, CAMK2D, CAP2, CAPN6, CASZ1, CAVIN4, CCDC136, CCDC141, CCDC146, CCDC30, CCDC88A, CCN1, CCNG2, CCSER1, CD47, CD81, CDC14B, CDC42SE1, CDH11, CDH13, CDH15, CDH2, CDH20, CDH4, CDH7, CDIN1, CDKL2, CDKL5, CDON, CELF2, CELF6, CENPV, CEP128, CERS6, CFAP44, CHD7, CHN1, CHRM3, CHRNA1, CHRNG, CHST15, CKB, CLASP2, CLSTN3, CMIP, CNTFR, CNTLN, CNTN4, CNTN6, CNTNAP1, CNTNAP2, CNTNAP4, COBL, COL11A1, COL12A1, COL15A1, COL16A1, COL18A1, COL19A1, COL1A1, COL1A2, COL23A1, COL24A1, COL26A1, COL28A1, COL3A1, COL4A1, COL4A2, COL5A1, COL5A2, COL6A1, COL6A2, COL6A3, COL8A1, COLEC12, COLGALT2, CPE, CPED1, CPNE4, CPQ, CPT1C, CPXM2, CRACD, CREB3L1, CREB5, CRMP1, CRTC3, CSAD, CSMD1, CSMD2, CSMD3, CTIF, CTNNA2, CTNNA3, CTNND2, CTSC, CTTNBP2, CYFIP2, CYP1B1, CYP7B1, CYTH3, CYYR1, DAAM2, DAB2, DACH1, DCC, DCHS2, DCN, DCTN1, DDX60L, DENND2A, DENND6B, DIAPH3, DLC1, DLG2, DLGAP1, DLGAP2, DLL1, DMD, DNAJB2, DNM1, DOCK10, DOCK3, DOCK4, DOK6, DPF3, DPP10, DPY19L2, DPYD, DPYSL2, DPYSL3, DPYSL5, DRC8, DSCAM, DST, DTNA, DTWD1, DTX4, DUSP4, DYNC1I2, DZIP3, EBF1, EBF2, EBF3, ECE1, EDA, EDIL3, EDNRA, EEF1A1, EEF1B2, EEPD1, EFNA5, EGFR, EGLN1, EGR1, EIF1, EIF2B3, EIF4E3, ELAVL2, ELN, ELOVL2, EMB, EMC10, EML5, ENO4, ENOX1, EPB41L2, EPB41L3, EPHA4, EPHB1, EPHB2, EPS8, ERBB3, ERBB4, ERC2, ERG, ESR2, ESRRG, EVL, EYA4, EZH2, FAAH2, FADS1, FAM114A1, FAM117B, FAM169A, FAM184A, FAP, FASTKD1, FAT4, FAU, FBLN1, FBLN5, FBN1, FBN2, FBXO10, FBXO16, FCGRT, FGD4, FGF11, FGF13, FGF7, FGF9, FHOD3, FIBIN, FIGN, FILIP1, FKBP5, FLI1, FMN2, FMO5, FNBP1L, FNDC1, FOS, FOSB, FOXN2, FRMD4A, FRMD4B, FRMD5, FRY, FSD2, FSTL1, FTH1, FTL, FUT9, FXYD6, FZD3, GAB2, GABBR1, GABRB3, GALNT10, GALNT13, GALNT16, GALNT18, GALNT2, GALNTL6, GAS2, GCNT1, GCNT2, GDAP1, GEN1, GFOD1, GFOD2, GFRA1, GLCCI1, GLCE, GLI2, GLT1D1, GLYATL2, GMDS, GNB5, GOLGA8B, GP1BB, GPC5, GPLD1, GPM6A, GPM6B, GPRIN3, GPX8, GRAMD1B, GREB1L, GRIA2, GRIA3, GRIA4, GRID2, GRIK2, GRIN2B, GRIN2D, GRIN3A, GRIPAP1, GRK3, GRK4, GRM8, GSN, GSTA4, GSTP1, HDAC9, HDGFL3, HES4, HES6, HMCN1, HMGA2, HOXB5, HOXB6, HOXC8, HOXC9, HOXD3, HS3ST3A1, HS6ST2, HTRA1, IDH1, IDI1, IER2, IFI44, IFIT3, IGDCC3, IGF1, IGFBP4, IGFBP7, IGSF10, IGSF11, IL11RA, IL1RAP, IL3RA, IL7, INIP, INPP4B, INPP5F, INSIG1, ITGA4, ITGA6, ITGA7, ITM2A, JAKMIP3, JCAD, JPH1, JPH2, JPT1, JUN, KANK1, KAZN, KCNB1, KCNC1, KCND2, KCND3, KCNH8, KCNIP1, KCNIP4, KCNJ6, KCNK12, KCNN2, KCTD16, KCTD8, KDM3A, KHDRBS2, KIAA0408, KIAA0586, KIAA0930, KIAA1549, KIAA1755, KIAA1958, KIF1B, KIF21A, KIF3A, KIF5C, KIFAP3, KIRREL1, KLF7, KLHDC10, KLHL14, KLHL23, KLHL24, KLHL3, KLHL41, L3MBTL4, LAMA2, LAMA4, LAMB1, LAMC1, LDB2, LDB3, LGALS1, LHCGR, LHFPL2, LHFPL6, LIN28B, LMO7, LMTK1, LMTK3, LOXL2, LPAR1, LPAR2, LPCAT4, LRATD1, LRCH1, LRFN5, LRP1, LRP8, LRRC17, LRRC39, LRRC3B, LRRC49, LRRC7, LRRK1, LRRN1, LRRN3, LRRTM3, LRRTM4, LRTM1, LSAMP, LTBP1, LTBP3, LTBP4, LUZP2, LYPD6B, LYST, MACROD1, MACROH2A2, MAD2L2, MAGI1, MAML3, MAMSTR, MAP2, MAPK10, MAPRE3, MARCHF3, MARK1, MBP, MCF2L, MCL1, MDGA2, MED12L, MEF2C, MEGF10, MEGF9, MEIS2, MEIS3, MEOX2, MEST, MET, MFAP2, MFAP4, MFHAS1, MFSD6, MGAT3, MGAT4A, MGAT4C, MGMT, MIF, MINDY4, MLF1, MOXD1, MPP3, MPPED2, MRC2, MSH2, MSH4, MSI2, MSRA, MT-CO2, MTA3, MTCL1, MTHFD1L, MTMR4, MTUS2, MUC20, MXRA8, MYCBP2, MYH3, MYL11, MYO16, MYO18A, MYO18B, MYO1F, MYO5A, MYO6, MYPN, MZT2B, NAALADL2, NALF1, NBEA, NCAM2, NCKAP5, NDST4, NDUFAF6, NEB, NEDD4L, NELL1, NELL2, NEO1, NES, NEXMIF, NFATC4, NFE2L3, NFIA, NFIB, NFIX, NID1, NID2, NIPSNAP1, NKAIN2, NKAIN3, NME2, NMNAT3, NNAT, NOTCH2, NPAS2, NPAS3, NPDC1, NR2F1, NR2F2, NR4A1, NR6A1, NRCAM, NREP, NRG3, NRK, NRP1, NRP2, NRXN1, NTRK2, NUP205, NXPH2, OAF, OIP5, OSBP2, OSBPL6, OSGEP, OXR1, P2RY12, P2RY14, PAAF1, PAFAH1B3, PAK1, PALM2AKAP2, PAM, PARM1, PARP8, PATJ, PAX3, PAX7, PBX3, PCDH11X, PCDH15, PCDH17, PCDH7, PCDH9, PCDHA10, PCDHB2, PCLO, PCOLCE, PDE10A, PDE1A, PDE1C, PDE3B, PDE4DIP, PDE5A, PDE7B, PDGFC, PDGFRA, PDLIM3, PDLIM5, PDS5B, PDXDC1, PDZD2, PDZRN3, PDZRN4, PEAR1, PECR, PEG10, PELI2, PEX5L, PFKFB3, PGCKA1, PGK1, PHEX, PHLDB1, PI4KA, PID1, PIEZO2, PIK3R3, PITPNM2, PITX2, PKDCC, PKIA, PKIB, PKM, PKP2, PLA2G4C, PLCB4, PLEKHA1, PLEKHA5, PLPP3, PLPPR1, PLPPR3, PLXDC2, PLXNA2, PLXNB1, PMEPA1, POLQ, POLR2J3, POSTN, PPFIBP1, PPM1E, PPM1K, PPM1L, PPP1R14C, PPP2R2B, PPP2R5B, PRAG1, PRDM16, PRDM6, PREX1, PRICKLE1, PRKCB, PRKCZ, PRKRA, PRR16, PRRX1, PRUNE2, PTCH2, PTEN, PTN, PTPRD, PTPRN2, PTPRO, PTPRT, PTPRU, PTPRZ1, RAB3C, RACK1, RAD51B, RAI14, RALGDS, RALYL, RAPGEF5, RAPGEF6, RASGEF1B, RASSF2, RASSF3, RASSF4, RBM20, RBM24, RBMS1, RBMS3, RCOR1, REC8, REEP1, RERE, RERG, RFLNA, RFX4, RGL1, RGS6, RGS7, RIF1, RIMS1, RIMS2, RIPOR2, RMDN2, RNF144A, RNF175, RNF220, RNF24, RNF44, RNFT2, ROBO2, ROR1, RORA, RPA3, RPL10, RPL10A, RPL11, RPL12, RPL13, RPL13A, RPL14, RPL15, RPL17, RPL18, RPL18A, RPL19, RPL21, RPL23, RPL23A, RPL24, RPL26, RPL27, RPL27A, RPL28, RPL29, RPL3, RPL30, RPL32, RPL34, RPL35, RPL35A, RPL36, RPL37, RPL37A, RPL39, RPL41, RPL6, RPL7, RPL7A, RPL8, RPL9, RPLP0, RPLP1, RPLP2, RPS10, RPS11, RPS12, RPS13, RPS14, RPS15, RPS15A, RPS16, RPS17, RPS18, RPS19, RPS2, RPS20, RPS23, RPS24, RPS25, RPS27, RPS27A, RPS28, RPS3, RPS3A, RPS4X, RPS5, RPS6, RPS6KA2, RPS7, RPS8, RPS9, RRAS2, RRBP1, RSPO3, RTN3, RTRAF, RUNX1T1, RYR1, RYR3, SACS, SAMD11, SAMD4A, SAMD5, SARM1, SAXO1, SBK1, SCN3A, SCN9A, SCUBE1, SCUBE3, SDC3, SDK2, SEC24D, SEC31A, SEL1L3, SEMA3A, SEMA3D, SEMA5A, SEMA6A, SENP7, SEPTIN6, SERF2, SERGEF, SGCG, SH2B2, SH3BGRL2, SH3KBP1, SH3RF3, SHB, SHC1, SHISA6, SHISA9, SHROOM3, SHROOM4, SHTN1, SINHCAF, SIPA1L3, SKIL, SKP2, SLAIN1, SLC14A2, SLC16A14, SLC16A9, SLC22A15, SLC22A23, SLC24A2, SLC25A6, SLC2A11, SLC2A3, SLC35F1, SLC38A1, SLC3A1, SLC4A8, SLC60A2, SLC8A3, SLC9A9, SLCO3A1, SLIT1, SLIT2, SLITRK5, SMAD5, SMAP2, SMOC2, SNAP91, SNCA, SNED1, SNRPN, SNTB2, SORBS1, SORBS2, SOX11, SOX5, SOX6, SPACA6, SPARC, SPARCL1, SPDYE2, SPIRE2, SPOCK3, SPON1, SPRED1, SPTBN2, SPTBN4, SRL, SSBP3, ST3GAL1, ST3GAL4, ST6GAL1, ST6GAL2, ST6GALNAC5, ST7, STAC3, STAG3, STAT6, STK26, STK3, STK32B, STK39, STMN1, STMN3, STOX2, STRBP, STXBP5L, STXBP6, SULF1, SULT4A1, SUMF1, SUSD4, SVEP1, SVIL, SYN3, SYNC, SYNDIG1, SYNPO, SYT1, SYT14, SYT2, SYTL3, TACC2, TAFA2, TAFA5, TANC1, TANC2, TBC1D30, TBX3, TCF20, TCF25, TCF7L2, TEAD4, TENM2, TENM4, TES, TFRC, TGFBR3, THBS1, THSD4, THSD7A, THSD7B, TIMP1, TM6SF1, TMEFF1, TMEFF2, TMEM108, TMEM132B, TMEM132C, TMEM132D, TMEM163, TMSB10, TNIK, TNNT2, TNS1, TNS2, TOX, TOX3, TPD52, TPT1, TRABD2B, TRAF3IP2, TRIM2, TRIM55, TRIM62, TRPS1, TSHZ2, TSHZ3, TSPAN5, TTC39B, TTLL7, TUBA1A, TUBB2A, TUSC3, TXNIP, UACA, UBA52, UBASH3B, UNC5D, UNC79, VEGFA, VEZT, VIPR2, VLDLR, VPS37B, VSIG10L2, WDR17, WDSUB1, WNK3, WNT5A, XKR4, XPR1, YPEL1, ZBTB16, ZBTB20, ZC3H8, ZC4H2, ZEB1, ZEB2, ZNF124, ZNF248, ZNF33B, ZNF382, ZNF385B, ZNF385D, ZNF536, ZNF608, ZNF675, ZNF704, ZNF711, ZNF714, ZNF736, ZNF821, ZSWIM5

Column: JCSM-13-3106-s001.xlsx-Sheet1-cluster_18; JCSM-13-3106-s001.xlsx-Sheet1-name_18
Caption: and DLK1 and inhibitors of cell cycle (CDKN1C) implicating a satellite‐like cell population (Table **S2**)  Table S2. Enrichment of snSeq clusters  Click here for additional data file
Genes (646): ABAT, ABCB1, ABCC8, ABLIM1, ABLIM2, ACSL6, ACSM6, ACTL6B, ADAM22, ADAM7, ADAMTSL1, ADCY8, ADD2, ADGRB3, ADGRG2, ADGRL3, ADRA1A, AGAP1, AGBL4, AKAP6, ANK1, ANK3, ANKRD36, ANKS1B, ANO4, AP3B2, APC2, APLP1, ARFGEF3, ARRB1, ASB18, ASIC1, ASIC2, ASRGL1, ASTN1, ASTN2, ASXL3, ATCAY, ATP1A3, ATP8A1, ATP8A2, ATRNL1, B3GAT1, B4GALNT1, B4GALT6, BACH2, BEX1, BICD1, BICDL1, BMAL2, BRINP1, BSN, C2orf80, C8orf34, CACNA1B, CACNA1E, CACNA2D2, CACNA2D3, CACNG2, CACNG4, CACNG7, CADM1, CADM2, CADM3, CADPS, CALN1, CAMK2B, CAMTA1, CARMIL3, CASKIN1, CCSER1, CD200, CD24, CDH10, CDH18, CDH2, CDH22, CDH4, CDH8, CELF3, CELF4, CELF5, CELSR3, CHD5, CHGB, CHL1, CHN1, CHRM3, CHRNA4, CHRNA5, CHST8, CHST9, CLASP2, CLVS1, CLVS2, CNKSR2, CNR1, CNTN1, CNTN3, CNTN5, CNTNAP2, CNTNAP5, CPB2, CPEB3, CPLX2, CRABP1, CRTAC1, CSMD1, CSMD3, CTNNA2, CTNND2, CUX2, CXADR, CXXC4, DAAM1, DACH1, DACH2, DAO, DAPK1, DCC, DCX, DEGS2, DGKB, DGKI, DISP3, DLGAP1, DLGAP2, DMD, DNAJC22, DNAJC5G, DNAJC6, DNER, DNMT3B, DOCK2, DOCK3, DOK6, DPP10, DPP6, DPYSL4, DPYSL5, DRAXIN, DRC11, DRD2, DSCAM, DTNA, DTNB, DTX1, DUSP8, EBF4, EDIL3, ELAPOR1, ELAVL2, ELAVL3, ELAVL4, EPB41L1, EPB41L4A, EPB41L4B, EPHA5, EPHA6, EPHB1, ERBB4, ERC2, ERICH2, ESRRB, FAM78B, FAM90A1, FAXC, FGF12, FGF13, FGF14, FHOD3, FIGNL2, FRMD5, FRMPD3, FRRS1L, FSTL4, FSTL5, FUT6, FUT8, GABBR2, GABRA2, GABRA3, GABRB1, GABRB3, GABRG2, GABRG3, GABRR1, GAD1, GAD2, GALNT14, GALNT8, GALNT9, GAP43, GDAP1, GDPD1, GFRA2, GLRA2, GNAL, GNAO1, GNG2, GNG4, GOLGA6L7, GOLGA7B, GPC2, GPC5, GPHN, GPM6A, GPR137C, GPR139, GPR158, GPR176, GPR19, GPR39, GREB1, GREB1L, GRIA1, GRIA2, GRIA4, GRID1, GRIK1, GRIK2, GRIK3, GRIN1, GRIN2A, GRIP1, GRM3, GRM4, GRM5, HCN3, HCRTR2, HECW1, HIP1R, HMGCLL1, HOOK2, HOXA10, HOXC10, HOXD3, HOXD9, HS3ST4, HS6ST3, HSD11B2, ICA1, ICA1L, IGLON5, IGSF9B, IL7, INA, INSYN2B, IQCJ-SCHIP1, IQSEC1, IQSEC3, IRX2, IRX3, IRX4, JAKMIP2, JPH3, JPH4, KALRN, KAZN, KCNB2, KCNC2, KCND2, KCNH5, KCNH7, KCNH8, KCNIP1, KCNJ3, KCNK10, KCNMA1, KCNN1, KCNQ2, KCNQ3, KHDRBS2, KHDRBS3, KIAA1549L, KIF1A, KIF21A, KIF21B, KIF26A, KIF26B, KIF3C, KIF5A, KIF5C, KIRREL3, KLHL1, KLHL32, KNDC1, KSR2, L1CAM, LAMA1, LAMP5, LHFPL4, LHX1, LIMCH1, LIN28B, LINGO1, LINGO2, LMO1, LMO2, LMX1B, LRP1B, LRRC4C, LRRC7, LRRN2, LRRTM1, LRRTM4, LUZP2, LY6H, LYPD1, LZTS3, MAMLD1, MAP1B, MAP2, MAP3K9, MAP6, MAP7D1, MAP7D2, MAPK4, MAPRE2, MAPT, MARCHF11, MARCHF4, MAST1, MATCAP1, MCF2L2, MDGA1, MDGA2, ME3, MEIS2, MGAT5B, MINAR1, MLLT3, MMP17, MPP2, MPPED2, MTCL3, MTMR7, MTUS2, MYO1D, MYRFL, MYRIP, MYT1, MYT1L, NAALAD2, NALF1, NAV2, NAV3, NCAM1, NCAN, NDRG4, NEBL, NEDD4L, NEGR1, NEK10, NELL1, NELL2, NFASC, NKAIN1, NKAIN2, NLGN1, NLGN4X, NMNAT2, NOL4, NOVA1, NOVA2, NPAS3, NPM2, NR5A2, NRCAM, NRG1, NRG2, NRG3, NRXN1, NRXN2, NRXN3, NSG1, NSG2, NTM, NUP210, NUP210L, NYAP2, OCIAD2, OLFM3, ONECUT1, ONECUT2, ONECUT3, OPCML, OPRM1, OSBP2, OTUD7A, P2RX3, P2RY14, PAK3, PAK5, PAM, PAX2, PAX8, PCBP4, PCDH10, PCDH11X, PCDH11Y, PCDH15, PCDH9, PCDHA4, PCDHB16, PCLO, PCNX2, PCP4, PCSK1N, PCSK2, PCSK6, PDE3B, PDZD4, PDZD7, PFKFB1, PGM2L1, PHACTR1, PHACTR3, PLCH1, PLCL1, PLCXD3, PLD5, PLEKHA6, PLEKHH1, PLPPR1, PLS1, PLXNA4, PMEL, PMFBP1, PNCK, PNP, PODXL2, POU6F2, PPFIA2, PPFIA3, PPM1E, PPP2R2B, PPP2R2C, PRDM14, PRICKLE2, PRKAR2B, PRKCB, PRMT8, PRTG, PSD2, PTPN5, PTPRE, PTPRJ, PTPRN, PTPRN2, PTPRO, PTPRR, PTPRS, QSOX1, RAB11FIP4, RAB27B, RAB3C, RAB6B, RAI2, RAP1GAP2, RAPGEF6, RASGEF1B, RASSF5, RBFOX1, RBFOX3, RCAN2, REEP1, REEP2, RFX4, RGPD1, RGS11, RGS17, RGS7, RHBDL3, RIC3, RIMBP2, RIMS1, RIMS2, RIMS3, RIT2, RNF157, ROBO1, ROBO2, RPH3A, RPH3AL, RPS6KL1, RTN1, RTN4RL1, RUNDC3B, RUSC1, RYR2, SALL3, SAMD12, SAMD14, SCAMP5, SCG2, SCG3, SCG5, SCML4, SCN2A, SCN3A, SCN3B, SCN8A, SEMA4B, SEMA4D, SEMA6D, SEPTIN3, SEZ6L, SEZ6L2, SGCZ, SGIP1, SGSM1, SH2D3C, SH3GL2, SH3GL3, SHANK2, SHC2, SHC3, SHC4, SLC12A5, SLC1A1, SLC1A2, SLC1A6, SLC30A3, SLC35F1, SLC35F3, SLC35F4, SLC37A1, SLC39A8, SLC43A2, SLC44A5, SLC4A10, SLC5A4, SLC6A1, SLC6A15, SLC6A5, SLC8A1, SLCO1B1, SLCO5A1, SLIT1, SLITRK1, SMPD3, SNAP25, SNAP91, SNRPN, SNTG1, SNX10, SORBS2, SORCS1, SORCS3, SORL1, SPATA6L, SPINK13, SPINK9, SPNS2, SPOCK1, SPOCK2, SPTAN1, SRCIN1, SRGAP3, SRRM3, SRRM4, SST, ST8SIA1, ST8SIA2, ST8SIA3, ST8SIA4, STMN2, STMN4, STX3, STXBP1, STXBP5, STXBP5L, SULF2, SV2A, SV2B, SV2C, SVOP, SYCP2, SYN3, SYNPR, SYP, SYT11, SYT14, SYT16, SYT4, SYT5, TAGLN3, TBX1, TCERG1L, TENM2, THSD7B, TIAM1, TIMP3, TMEFF1, TMEM130, TMEM132A, TMEM132E, TMEM145, TMEM151B, TMEM169, TMEM178A, TMEM178B, TMEM191C, TMEM196, TMEM59L, TMEM74B, TMOD2, TNFRSF25, TNR, TNRC6C, TRIM36, TRIM67, TRIM71, TRMT9B, TRPC4, TRPM3, TSHZ2, TSPAN2, TSPAN7, TSPOAP1, TTBK1, TTLL9, TUBB2B, TUBB3, TXNDC16, UCHL1, UNC13A, UNC5A, UNC79, UNC80, VAT1L, VAV3, VGF, VSTM2A, VSTM2B, VSTM2L, VWC2L, WNK2, WSCD2, XKR4, XKR6, ZBTB8B, ZFR2, ZNF536, ZNF804A

Column: JCSM-13-3106-s001.xlsx-Sheet1-cluster_19
Caption: and DLK1 and inhibitors of cell cycle (CDKN1C) implicating a satellite‐like cell population (Table **S2**)  Table S2. Enrichment of snSeq clusters  Click here for additional data file
Genes (442): ABI2, ABI3BP, ACAN, ADAM12, ADGRL3, AFDN, AFF1, AFF2, AKAP12, ALCAM, ALG13, ALPK2, ANKAR, ANTXR1, ANTXR2, APOE, APP, ARHGAP24, ARHGAP28, ARHGAP31, ARHGAP6, ARHGEF26, ARHGEF3, ARID5B, ASAP2, ASTN2, ATP2B1, ATP6V1B2, AUTS2, BCL2, BCL2L14, BOC, C3orf49, CA3, CAB39L, CACNA1C, CADM1, CAMK1D, CAMK2D, CARMIL1, CAV1, CCN2, CD109, CD164, CD24, CD46, CDH10, CDH11, CDH19, CDK14, CDKL5, CELF2, CEP85L, CHRM2, CHSY3, CIRBP, CLOCK, CMSS1, CNTN4, CNTNAP2, COBLL1, COL11A1, COL11A2, COL12A1, COL14A1, COL1A1, COL1A2, COL2A1, COL3A1, COL4A5, COL5A2, COL9A2, COL9A3, COLEC12, CPEB2, CRACD, CREB3L2, CRIM1, CSGALNACT1, DCLK1, DCLK2, DCN, DDAH1, DENND2A, DENND2B, DENND2C, DGKG, DIAPH2, DISP1, DLG2, DNAH14, DNM3, DPP10, DSCAM, DST, DTWD2, EBF1, EBF3, EDIL3, EEF1A1, EFEMP1, EGF, EGR1, EIF1, ELF1, ELL2, ELMO1, ENOX1, EPB41L2, EPB41L3, EPYC, ERC1, ERC2, ESRRG, ETV1, EVL, EXOC1, EXOC6B, EYA4, FAM110B, FAM168A, FAP, FBXL2, FEZ2, FGD4, FGFR2, FHIP1A, FIGN, FILIP1L, FKBP5, FLRT2, FN1, FNDC3B, FOS, FOXA1, FOXN3, FRAS1, FRMD4A, FRMD6, FRZB, FTL, FYN, GAB2, GABRA2, GAPDH, GHR, GLI3, GLRX, GLS, GNAI1, GNAS, GOLGA4, GOLGA8B, GPATCH8, GPD2, GPRIN3, GRIP1, GRM7, HAPLN1, HIF3A, HNMT, HNRNPA2B1, HOPX, HOXD3, HS3ST3A1, HSD17B4, HUNK, ID4, IGF2BP2, IL1RAPL1, IL6ST, ITGA1, ITGA10, ITM2A, JAKMIP2, KALRN, KCNK2, KCNQ5, KCNT2, KIAA1217, KIF1B, KIF26B, KRT19, KRT8, L3MBTL4, LAMA2, LARGE1, LDB2, LDHA, LGALS3, LHFPL6, LIMK2, LMO3, LMX1A, LPAR1, LPIN2, LRFN5, LRMDA, LRP1B, LRRFIP1, LSAMP, LYST, MAGI1, MAML2, MAP1B, MAP3K4, MAP4K4, MAST4, MBNL1, MECOM, MEIS1, MFGE8, MGP, MGST1, MID1, MIF, MMP16, MSI2, NABP1, NACA, NALF1, NAV2, NAV3, NBAS, NBEA, NCAM1, NCOA1, NEBL, NEK7, NFIB, NLGN1, NLGN4X, NLGN4Y, NR2F1, NR3C2, NT5C2, NTRK2, NXN, NXPH2, P3H2, PAG1, PALS2, PAPSS1, PAPSS2, PARD3, PATJ, PCLO, PCSK2, PDE1A, PDE3B, PDE4D, PDE7A, PDS5B, PDXDC1, PDZRN3, PHACTR2, PHLDB2, PIEZO2, PKD2, PLCB4, PLD1, PLEKHH2, PLPP3, PPDPF, PPFIBP1, PPIP5K2, PPM1E, PPP1R3C, PPP1R9A, PRELID2, PRKD1, PRRX1, PSD3, PSMA1, PTPN12, PTPN14, PTPN21, PTPN4, PTPRD, PTPRG, PTPRT, RAB3B, RABGAP1L, RAI14, RAPGEF5, RAPH1, RASAL2, RBFOX1, RBFOX2, RBM20, RBM6, RBMS3, RBPMS, RERE, RFTN2, RGL1, RHOBTB3, RNF130, RNF144B, RNF152, RNF185, ROBO2, ROR1, RPA3, RPL10, RPL10A, RPL11, RPL13, RPL13A, RPL14, RPL15, RPL17, RPL18, RPL18A, RPL19, RPL23, RPL23A, RPL24, RPL26, RPL28, RPL29, RPL3, RPL30, RPL31, RPL32, RPL34, RPL35, RPL35A, RPL37, RPL37A, RPL39, RPL41, RPL6, RPL7A, RPL9, RPLP0, RPLP1, RPS12, RPS13, RPS14, RPS18, RPS19, RPS2, RPS20, RPS23, RPS24, RPS25, RPS27, RPS27A, RPS3, RPS3A, RPS4X, RPS5, RPS6, RPS6KA6, RPS7, RPS8, RUNX1T1, S100A10, SALL3, SAMD3, SAMD4A, SDC2, SEMA3C, SERF2, SERINC5, SESN3, SFMBT2, SGCD, SGCZ, SH3PXD2B, SHH, SHROOM2, SIK3, SLC12A2, SLC15A5, SLC20A2, SLC38A1, SLC39A10, SLC4A7, SLIT2, SMAD9, SNORC, SON, SORBS2, SOX4, SOX5, SOX6, SPATS2L, SPP1, SRSF5, ST6GAL1, ST6GALNAC3, ST6GALNAC5, STK32B, SUMF1, SUSD5, SVIL, SYCP2L, SYT1, TANC1, TANC2, TBC1D5, TBC1D8, TBXT, TCF12, TENM3, TENM4, THSD7B, TMEM108, TMEM232, TMSB10, TMTC2, TNS3, TPM1, TPM4, TPT1, TRIO, TSBP1, TSHZ3, TTC6, TULP4, UBA52, UBL3, UGP2, UNC5C, UNC5D, UTRN, VCAN, VIM, WDPCP, WWC2, WWP2, XYLT1, ZCCHC2, ZEB1, ZFPM2, ZHX3, ZNF385B, ZNF385D, ZNF521, ZNF804B

Column: JCSM-13-3106-s001.xlsx-Sheet1-name_19
Caption: and DLK1 and inhibitors of cell cycle (CDKN1C) implicating a satellite‐like cell population (Table **S2**)  Table S2. Enrichment of snSeq clusters  Click here for additional data file
Genes (441): ABI2, ABI3BP, ACAN, ADAM12, ADGRL3, AFDN, AFF1, AFF2, AKAP12, ALCAM, ALG13, ALPK2, ANKAR, ANTXR1, ANTXR2, APOE, APP, ARHGAP24, ARHGAP28, ARHGAP31, ARHGAP6, ARHGEF26, ARHGEF3, ARID5B, ASAP2, ASTN2, ATP2B1, ATP6V1B2, AUTS2, BCL2, BCL2L14, BOC, C3orf49, CA3, CAB39L, CACNA1C, CADM1, CAMK1D, CAMK2D, CARMIL1, CAV1, CCN2, CD109, CD164, CD24, CD46, CDH10, CDH11, CDH19, CDK14, CDKL5, CELF2, CEP85L, CHRM2, CHSY3, CIRBP, CLOCK, CMSS1, CNTN4, CNTNAP2, COBLL1, COL11A1, COL11A2, COL12A1, COL14A1, COL1A1, COL1A2, COL2A1, COL3A1, COL4A5, COL5A2, COL9A2, COL9A3, COLEC12, CPEB2, CRACD, CREB3L2, CRIM1, CSGALNACT1, DCLK1, DCLK2, DCN, DDAH1, DENND2A, DENND2B, DENND2C, DGKG, DIAPH2, DISP1, DLG2, DNAH14, DNM3, DPP10, DSCAM, DST, DTWD2, EBF1, EBF3, EDIL3, EEF1A1, EFEMP1, EGF, EGR1, EIF1, ELF1, ELL2, ELMO1, ENOX1, EPB41L2, EPB41L3, EPYC, ERC1, ERC2, ESRRG, ETV1, EVL, EXOC1, EXOC6B, EYA4, FAM110B, FAM168A, FAP, FBXL2, FEZ2, FGD4, FGFR2, FHIP1A, FIGN, FILIP1L, FKBP5, FLRT2, FN1, FNDC3B, FOS, FOXA1, FOXN3, FRAS1, FRMD4A, FRMD6, FRZB, FTL, FYN, GAB2, GABRA2, GAPDH, GHR, GLI3, GLRX, GLS, GNAI1, GNAS, GOLGA4, GOLGA8B, GPATCH8, GPD2, GPRIN3, GRIP1, GRM7, HAPLN1, HIF3A, HNMT, HNRNPA2B1, HOPX, HOXD3, HS3ST3A1, HSD17B4, HUNK, ID4, IGF2BP2, IL1RAPL1, IL6ST, ITGA1, ITGA10, ITM2A, JAKMIP2, KALRN, KCNK2, KCNQ5, KCNT2, KIAA1217, KIF1B, KIF26B, KRT19, KRT8, L3MBTL4, LAMA2, LARGE1, LDB2, LDHA, LGALS3, LHFPL6, LIMK2, LMO3, LMX1A, LPAR1, LPIN2, LRFN5, LRMDA, LRP1B, LRRFIP1, LSAMP, LYST, MAGI1, MAML2, MAP1B, MAP3K4, MAP4K4, MAST4, MBNL1, MECOM, MEIS1, MFGE8, MGP, MGST1, MID1, MIF, MMP16, MSI2, NABP1, NACA, NALF1, NAV2, NAV3, NBAS, NBEA, NCAM1, NCOA1, NEBL, NEK7, NFIB, NLGN1, NLGN4X, NLGN4Y, NR2F1, NR3C2, NT5C2, NTRK2, NXN, NXPH2, P3H2, PAG1, PAPSS1, PAPSS2, PARD3, PATJ, PCLO, PCSK2, PDE1A, PDE3B, PDE4D, PDE7A, PDS5B, PDXDC1, PDZRN3, PHACTR2, PHLDB2, PIEZO2, PKD2, PLCB4, PLD1, PLEKHH2, PLPP3, PPDPF, PPFIBP1, PPIP5K2, PPM1E, PPP1R3C, PPP1R9A, PRELID2, PRKD1, PRRX1, PSD3, PSMA1, PTPN12, PTPN14, PTPN21, PTPN4, PTPRD, PTPRG, PTPRT, RAB3B, RABGAP1L, RAI14, RAPGEF5, RAPH1, RASAL2, RBFOX1, RBFOX2, RBM20, RBM6, RBMS3, RBPMS, RERE, RFTN2, RGL1, RHOBTB3, RNF130, RNF144B, RNF152, RNF185, ROBO2, ROR1, RPA3, RPL10, RPL10A, RPL11, RPL13, RPL13A, RPL14, RPL15, RPL17, RPL18, RPL18A, RPL19, RPL23, RPL23A, RPL24, RPL26, RPL28, RPL29, RPL3, RPL30, RPL31, RPL32, RPL34, RPL35, RPL35A, RPL37, RPL37A, RPL39, RPL41, RPL6, RPL7A, RPL9, RPLP0, RPLP1, RPS12, RPS13, RPS14, RPS18, RPS19, RPS2, RPS20, RPS23, RPS24, RPS25, RPS27, RPS27A, RPS3, RPS3A, RPS4X, RPS5, RPS6, RPS6KA6, RPS7, RPS8, RUNX1T1, S100A10, SALL3, SAMD3, SAMD4A, SDC2, SEMA3C, SERF2, SERINC5, SESN3, SFMBT2, SGCD, SGCZ, SH3PXD2B, SHH, SHROOM2, SIK3, SLC12A2, SLC15A5, SLC20A2, SLC38A1, SLC39A10, SLC4A7, SLIT2, SMAD9, SNORC, SON, SORBS2, SOX4, SOX5, SOX6, SPATS2L, SPP1, SRSF5, ST6GAL1, ST6GALNAC3, ST6GALNAC5, STK32B, SUMF1, SUSD5, SVIL, SYCP2L, SYT1, TANC1, TANC2, TBC1D5, TBC1D8, TBXT, TCF12, TENM3, TENM4, THSD7B, TMEM108, TMEM232, TMSB10, TMTC2, TNS3, TPM1, TPM4, TPT1, TRIO, TSBP1, TSHZ3, TTC6, TULP4, UBA52, UBL3, UGP2, UNC5C, UNC5D, UTRN, VCAN, VIM, WDPCP, WWC2, WWP2, XYLT1, ZCCHC2, ZEB1, ZFPM2, ZHX3, ZNF385B, ZNF385D, ZNF521, ZNF804B
